Paper: PMC12458470
Gene lists read by software from the paper's tables and supplementary files (Rummagene). Names were converted to human gene symbols, whatever the organism studied; row order is not kept.

Column: media-1.pdf-3-HLTF
Genes (10): FANCI FANCD2 BRCA1 PARP2 ENDOV CHAF1A MMS19 SMUG1 GTF2H2 MSH3
